Paper: PMC5478856
Gene lists read by software from the paper's tables and supplementary files (Rummagene). Names were converted to human gene symbols, whatever the organism studied; row order is not kept.

Column: JOPH2017-9402198.nxml--Unnamed_0
Genes (7): VEGFA, IL4, IL5, IL2, IL1B, IL6, IL10
